Paper: PMC3629138 (part 6 of 8)
Source: Rummagene, which extracts columns of genes from supplementary tables. Genes are given as human symbols even where the study used another organism, and not in the table's order.

Column: pone.0061975.s008.xlsx-ASE_T1-Ensembl
Caption: lists of genes that undergo AS comprised 13–19% of the expressed transcripts (Table 1, **Table S7**)  Alternative Splicing Events. (XLSX)  Click here for additional data file
Genes (1690): A2M, AAMP, AARS1, AARS2, ABCA8, ABCC10, ABCD3, ABCF2, ABHD10, ABHD15, ABHD18, ABHD4, ABHD6, ABI2, ABL2, ABLIM1, ABR, ACAA2, ACADVL, ACBD5, ACCS, ACIN1, ACOT11, ACOT8, ACSM3, ACSS1, ACSS2, ACTR1A, ACTR3B, ACVR2A, ADAM15, ADAT1, ADCK2, ADCY4, ADK, ADORA2A, AFG3L2, AFTPH, AGAP2, AGFG2, AGGF1, AGL, AGO4, AGPAT2, AGRN, AHCTF1, AIFM2, AIP, AKAP1, AKAP11, AKAP13, AKAP5, AKAP8, AKAP9, AKNA, ALCAM, ALG12, AMBRA1, ANAPC13, ANKRD13C, ANKRD17, ANKRD44, ANKRD50, ANKRD52, ANKS1A, ANKS3, ANO10, AOPEP, AP1S2, AP2A2, AP4E1, APAF1, APBB3, APP, APPBP2, ARFGAP1, ARFGEF1, ARHGAP19, ARHGAP26, ARHGEF1, ARHGEF11, ARHGEF17, ARHGEF18, ARHGEF3, ARHGEF6, ARHGEF7, ARID1A, ARID1B, ARID4A, ARL6IP5, ARL6IP6, ARMC9, ARMH3, ARNT, ASB8, ASCC1, ASCC2, ASCL2, ASH2L, ASNS, ASPH, ASXL1, ASXL2, ATAD2, ATE1, ATG101, ATG16L1, ATG16L2, ATG2B, ATG4C, ATG4D, ATG9A, ATOX1, ATP10D, ATP13A1, ATP2B4, ATP6V0A1, ATP6V1B2, ATP6V1C1, ATP7A, ATP8A1, ATP8B2, ATRX, ATXN2, ATXN2L, ATXN3, ATXN7L3, AUH, AVL9, B2M, BAALC, BAG6, BAMBI, BAP1, BARD1, BAX, BAZ1B, BAZ2B, BCAS3, BCCIP, BCL11A, BCL2L11, BCL2L13, BCL7A, BCL7C, BCORL1, BET1L, BICRAL, BIN1, BLK, BLOC1S3, BLTP1, BLTP2, BLZF1, BMI1, BMP2K, BNIP3L, BOC, BOD1, BRAT1, BRCA1, BRD3, BRF1, BRMS1, BRPF1, BRWD1, BRWD3, BTBD3, BTBD9, BTK, BUB1, C10orf88, C11orf24, C1orf115, C1orf174, C2CD5, C2orf68, C8orf33, C9orf78, CABIN1, CACNA1D, CACYBP, CAD, CADM1, CALHM2, CALM2, CAMK1, CAMK1G, CAMK2D, CAMK2G, CAMSAP1, CAMSAP2, CAMTA1, CAMTA2, CAPG, CAPN1, CAPN7, CARD8, CARM1, CARMIL1, CASC3, CASD1, CASK, CASP2, CASP5, CASP8AP2, CASP9, CASS4, CAT, CBFA2T2, CBL, CBLL1, CBX6, CCAR1, CCAR2, CCDC112, CCDC152, CCDC25, CCDC91, CCDC97, CCNA2, CCNDBP1, CCNE1, CCNF, CCNG1, CCS, CCT7, CD200R1, CD2BP2, CD33, CDAN1, CDC123, CDC16, CDC40, CDC42BPA, CDC42SE2, CDC45, CDH16, CDIPT, CDK12, CDK13, CDK19, CDK5RAP1, CDK5RAP2, CDK8, CDKL5, CDKN2AIP, CDKN2B, CEBPA, CEBPG, CEMIP2, CENATAC, CENPB, CENPC, CENPO, CENPQ, CENPU, CEP152, CEP192, CEP250, CEP290, CEP68, CEP85, CEP85L, CERK, CES2, CES4A, CFAP46, CFAP54, CFAP97, CFB, CHAF1A, CHAF1B, CHD7, CHD8, CHD9, CHID1, CHMP2A, CHRND, CIAPIN1, CIITA, CILK1, CIPC, CIT, CKAP5, CLASP1, CLASRP, CLCN3, CLCN6, CLEC10A, CLEC16A, CLEC1A, CLEC7A, CLN5, CLN6, CLPTM1, CLPTM1L, CLPX, CMTM1, CMTM4, CNOT2, CNOT6, CNOT6L, CNOT8, CNTRL, COG1, COG2, COG3, COG7, COL21A1, COL4A5, COLEC12, COMMD2, COPA, COPG2, COPZ1, COQ2, COQ5, COQ6, COQ9, COX10, CPAP, CPLANE1, CPSF2, CPSF4, CRCP, CREB5, CRELD2, CRIPT, CRLS1, CRYAB, CRYBG1, CSNK1G2, CST3, CSTF1, CTBP1, CTBP2, CTC1, CTCF, CTDSP1, CTDSPL, CTIF, CTNNA1, CTNNBL1, CTNND1, CTR9, CTSB, CTSF, CTSH, CTSO, CUL4B, CUX1, CXCL11, CXCL3, CXXC1, CYB5R1, CYBC1, CYREN, CZIB, DARS2, DBNL, DCAF12, DCAF15, DCAF4, DCAF5, DCAF6, DCK, DCTN1, DDB2, DDIAS, DDX20, DDX27, DDX42, DDX51, DDX54, DEDD2, DEF8, DENND1C, DEPDC5, DFFA, DGCR8, DGKA, DGKZ, DGLUCY, DHTKD1, DHX16, DHX33, DHX37, DHX58, DHX8, DIAPH1, DIP2A, DISC1, DISP1, DLAT, DLG4, DMAC2, DMBT1, DMD, DNAAF1, DNAAF3, DNAH11, DNAH17, DNAJA3, DNAJC13, DNAJC21, DNMT1, DNMT3A, DOCK1, DOCK10, DOCK8, DOK2, DOK3, DPH1, DPRX, DR1, DRAM1, DRG1, DROSHA, DSC2, DUS2, DUSP7, DVL3, DYRK4, DYSF, DZIP1L, EAPP, EBAG9, EDC4, EDEM2, EEFSEC, EEIG1, EFL1, EFNB1, EFTUD2, EGLN3, EIF2AK2, EIF2B4, EIF2D, EIF3B, EIF3G, EIF4A1, EIF4G1, EIF5B, ELAC2, ELMO2, ELP2, EML3, EMSY, ENKD1, ENOX2, ENTPD1, ENTREP3, EOGT, EP400, EPAS1, EPB41L1, EPS15L1, ERAL1, ERCC2, ERCC4, ERGIC2, ERGIC3, ERI3, ERLEC1, ERMARD, ESCO1, ESF1, EVI5, EXO5, EXOC6, EXT1, F11R, FAHD1, FAM107A, FAM114A2, FAM120B, FAM149B1, FAM193A, FAM222B, FAM24A, FAM76A, FAM91A1, FAN1, FANCA, FANCF, FARSA, FBF1, FBH1, FBRS, FBXL14, FBXL17, FBXL18, FBXL19, FBXL20, FBXO25, FBXO3, FBXO45, FBXW8, FCER1G, FCER2, FCHO1, FCHO2, FCHSD1, FDFT1, FFAR4, FGD3, FGD5, FGD6, FGFR1, FHIP1B, FHIP2B, FHL1, FHOD1, FIP1L1, FKBP15, FLI1, FLNB, FLT1, FLYWCH1, FMNL1, FN1, FNBP1L, FNDC1, FNDC3A, FOCAD, FOXJ2, FOXK1, FOXQ1, FOXRED1, FRMD4A, FRMD4B, FST, FTSJ1, FTSJ3, FURIN, FYB1, FYCO1, G3BP2, GABPA, GALC, GANC, GART, GATAD2A, GATAD2B, GBA2, GCC2, GCN1, GCSAM, GFM2, GGA1, GID4, GIGYF1, GIGYF2, GIMAP6, GIT2, GLG1, GMCL1, GMPR2, GMPS, GNA13, GNAI2, GNAQ, GNAS, GNE, GOLGA1, GOLGA2, GOLGA3, GOLGA8B, GOLGA8G, GOLGA8N, GOLGB1, GON4L, GOT1, GPAA1, GPALPP1, GPKOW, GPR137, GPR155, GPR88, GRAMD1A, GRB10, GRK2, GRK6, GSE1, GSN, GSR, GSTK1, GSTP1, GTF2F1, GTF3C2, GTPBP10, GUCD1, GXYLT1, H2AZ2, HACL2, HADH, HADHB, HAUS1, HAUS6, HCFC2, HCLS1, HDAC2, HDAC5, HDHD5, HEATR5A, HEATR6, HECTD1, HECTD4, HELZ, HERC1, HERC2, HERC3, HERC5, HERC6, HGSNAT, HIP1R, HK1, HMBOX1, HMGXB3, HPS1, HSD17B12, HSD3B7, HSPA14, HSPA8, HSPBAP1, HYCC1, HYOU1, IARS1, IARS2, ICE2, ICOSLG, IER5L, IFFO1, IFNGR1, IFNL1, IFT172, IFT56, IGF2R, IGSF9B, IK, IKZF1, IL12A, IL16, IL17RA, IL18BP, IL1RN, IL2RA, IL4I1, ILF2, ILF3, IMPACT, IMPDH2, ING4, INKA2, INO80E, INPP1, INPP4A, INPP5A, INPP5B, INPP5D, INTS10, INTS13, INTS3, INTS4, INTS9, IP6K2, IPCEF1, IPO13, IPO5, IPO8, IPO9, IQSEC1, IQSEC2, IRF2BP2, IRF3, IRF8, IRGQ, ISY1, ITCH, ITGA3, ITGB3BP, ITPR1, ITPR2, ITPRIPL1, ITSN1, IVD, JADE1, JCAD, JMJD6, JRK, KANK1, KANK2, KANSL1, KCNK13, KCNK6, KCTD2, KCTD3, KCTD5, KCTD6, KCTD7, KDM2B, KDM3A, KDM3B, KDM4A, KDM4B, KDM5A, KDM5D, KHSRP, KIAA0753, KIAA1217, KIF13A, KIF13B, KIF16B, KIF1A, KIF22, KLF13, KLHL18, KLHL20, KLHL24, KLHL26, KLHL7, KLHL9, KMO, KMT2D, KNTC1, KPNA3, KPNA4, KRTCAP2, L3HYPDH, L3MBTL2, LAMA3, LAMB1, LARP1, LARS1, LBR, LCMT2, LCP2, LDAH, LDHD, LDLRAP1, LETM1, LETMD1, LGR4, LIG1, LIMA1, LIMD2, LIMK1, LNPK, LPIN1, LRCH3, LRRC8A, LRRC8C, LRRK1, LRRK2, LSM14B, LTA, LTBR, LZIC, MACROH2A1, MADD, MAGED1, MAN1B1, MANEA, MAOB, MAP2K4, MAP2K6, MAP3K21, MAP3K5, MAPDA, MAPK14, MAPRE2, MARCHF1, MARCHF2, MARF1, MARK4, MARS1, MAST2, MAST3, MAU2, MAVS, MBD1, MBD3, MBD5, MBIP, MBNL2, MBTPS1, MCM3, MCM3AP, MCM5, MCM9, MCPH1, MCUR1, MDH1, MDM4, MDN1, MECP2, MED11, MED24, MED27, MED29, MED31, MED4, MEN1, METTL25B, MEX3B, MGAM, MGAM2, MGAT4A, MID2, MIEF1, MIER1, MIER2, MIGA2, MIS18BP1, MITF, MKKS, MKNK1, MKRN1, MKRN2, MLLT1, MLX, MMS22L, MNT, MON1B, MOSPD2, MOV10, MPHOSPH10, MPV17L2, MPZL3, MRFAP1L1, MRI1, MROH1, MRPL10, MRPL2, MRPL28, MRPL3, MRPL38, MRPL42, MRPL43, MRPL58, MRPS11, MRPS14, MRPS27, MRS2, MRTO4, MSH3, MTA1, MTA2, MTCL2, MTFMT, MTFR2, MTHFD1L, MTMR10, MTMR14, MTMR4, MTO1, MTOR, MTRR, MUS81, MUTYH, MVD, MVK, MX1, MXD4, MXRA8, MYCL, MYL12A, MYO1A, MYO7B, N4BP2L1, NAA16, NAA35, NAA40, NAALADL2, NACC2, NAE1, NAGLU, NAGPA, NAP1L4, NAPB, NAXD, NBEAL1, NBR1, NCAPD2, NCAPD3, NCBP3, NCF4, NCKAP1, NCKAP1L, NCKAP5L, NCOA1, NCOA5, NCOA7, NDOR1, NDRG2, NDUFAF7, NDUFB8, NDUFS2, NDUFV1, NEK4, NELFB, NEMF, NEMP1, NEURL4, NF2, NFAT5, NFATC3, NFIC, NFX1, NFXL1, NHERF1, NIN, NINJ1, NISCH, NKAP, NKAPD1, NKTR, NLK, NLRC5, NLRP1, NLRX1, NMD3, NME7, NNT, NOA1, NOC2L, NOC4L, NOCT, NOL7, NOL8, NOP2, NOP9, NOSIP, NPAT, NPIPB9, NPRL2, NPRL3, NR2C2, NSD3, NSF, NSL1, NSMCE4A, NT5C, NT5DC2, NT5DC4, NTPCR, NUDCD3, NUDT2, NUDT4, NUMA1, NUP205, NUP214, NUP85, NUP93, NUTM2B, NXT1, OAS3, OASL, OBI1, ODF2, OGFR, OGT, OPN3, OR2B11, OR2T34, ORC1, OSBPL11, OSGEP, OTUB1, OTULINL, P2RX6, P2RY6, PA2G4, PACS1, PAFAH1B1, PAFAH2, PAK1, PAM, PANK2, PARG, PARP14, PASK, PATL2, PAXIP1, PBX2, PCED1A, PCED1B, PCGF1, PCID2, PCNT, PCNX1, PCSK4, PCSK7, PDCD11, PDCD2L, PDCD4, PDCD7, PDE1B, PDE4A, PDE4D, PDE4DIP, PDHB, PDLIM2, PDPK1, PDS5A, PDS5B, PDXDC1, PDZD11, PEAK1, PES1, PEX1, PEX10, PEX14, PFKFB2, PGAM5, PGGT1B, PGM5, PGPEP1, PHACTR4, PHF12, PHF14, PHF20, PHF21A, PHF23, PHF3, PHGDH, PHKA2, PHTF1, PIAS2, PIAS3, PIK3CG, PIK3R2, PIP4K2C, PKD1, PKD2, PLAT, PLB1, PLCB2, PLCB3, PLD2, PLEKHA2, PLEKHA5, PLEKHM1, PLOD1, PLPBP, PLPP1, PLSCR3, PLXND1, PMPCA, PMPCB, PMS1, PMS2, PMVK, POGK, POLA1, POLD1, POLD2, POLE, POLE3, POLH, POLK, POLR1A, POLR1D, POLR2A, POLR2D, POLR2F, POLR3A, POLR3E, POLR3GL, POLR3H, POLRMT, POM121, POP4, PPA2, PPARGC1B, PPFIA1, PPFIBP1, PPHLN1, PPIP5K2, PPM1A, PPM1G, PPM1M, PPP1CC, PPP1R21, PPP1R3B, PPP1R9B, PPP2R1B, PPP2R5B, PPP2R5D, PPP2R5E, PPP3CB, PPP4R3A, PRAM1, PRDM4, PRDM8, PRIMPOL, PRKAR1A, PRKDC, PRKRA, PRMT5, PRMT7, PRMT9, PROSER1, PRPF19, PRPSAP1, PRR14L, PRRC1, PRSS23, PSD4, PSIP1, PSMG4, PSTPIP1, PTGFRN, PTPA, PTPN18, PTPN23, PTPN4, PTPN6, PTPN9, PTPRA, PTPRE, PTPRO, PWP2, PXK, PXN, PYGB, QARS1, QKI, QSER1, QSOX1, QTRT2, RAB22A, RAB23, RAB34, RAB3GAP2, RAB42, RAB6C, RABEP1, RABGAP1L, RACGAP1, RAD50, RALGAPA1, RALGPS2, RANBP3, RANBP3L, RAP1GAP, RAP2C, RAPH1, RASA2, RASSF1, RB1, RBL1, RBM12B, RBM26, RBM6, RBMX, RBPJ, RC3H2, RCBTB1, RCHY1, RDH13, RELL2, RELT, REPIN1, REPS1, RERE, RETREG3, REV1, RFC3, RFT1, RFWD3, RFX7, RFXANK, RFXAP, RGL1, RGPD1, RGPD3, RGPD4, RGS14, RHBDD1, RHOBTB3, RIC1, RIC8A, RIC8B, RIF1, RIOX2, RIPOR1, RITA1, RMDN3, RMP64, RNASEL, RNF121, RNF123, RNF187, RNF216, RNF220, RNF38, RNF6, RNPEPL1, RORB, RPA1, RPAP3, RPL27A, RPRD2, RPS11, RPS19BP1, RPUSD3, RREB1, RRP1B, RRP9, RSF1, RSPH3, RSPRY1, RTCA, RTF1, RTKN, RTTN, RUFY3, RUNX1, S100PBP, SAE1, SAMM50, SAP130, SARS2, SART3, SBF1, SBNO1, SCAF11, SCARF1, SCLT1, SCN3A, SCN9A, SCO1, SCRIB, SCYL1, SEC16A, SEC22A, SEC23B, SEMA6B, SENP3, SEPHS1, SEPTIN4, SEPTIN7, SEPTIN9, SERPINH1, SETD2, SETD7, SETDB1, SF3A3, SF3B3, SF3B6, SFMBT2, SFXN3, SGPP1, SGSH, SGSM2, SGSM3, SGTA, SH2B2, SH2B3, SH3BP2, SH3GL1, SH3TC1, SHARPIN, SHISA5, SHMT2, SHPK, SHTN1, SIDT2, SIKE1, SIL1, SIN3A, SIPA1, SIRPB2, SKI, SKIC2, SLAMF1, SLAMF9, SLC10A7, SLC12A4, SLC1A5, SLC20A2, SLC22A15, SLC25A10, SLC25A12, SLC25A17, SLC25A29, SLC25A30, SLC25A36, SLC25A38, SLC25A43, SLC25A48, SLC26A6, SLC27A3, SLC29A3, SLC2A1, SLC30A4, SLC35A1, SLC35C1, SLC35D1, SLC35D2, SLC35H1, SLC37A4, SLC38A12, SLC38A9, SLC39A13, SLC41A3, SLC49A4, SLC4A11, SLC4A2, SLC7A6, SLC7A6OS, SLC7A7, SLC8A1, SLC8B1, SLC9A1, SLU7, SMAD2, SMAD3, SMARCA2, SMARCA4, SMARCAD1, SMARCC2, SMC2, SMC6, SMCHD1, SMIM7, SMPD2, SMS, SMUG1, SMYD4, SNAP23, SNAPC3, SND1, SNPH, SNUPN, SNX13, SNX2, SNX29, SNX30, SNX4, SON, SORBS1, SOS2, SOX4, SP4, SPAST, SPATA13, SPECC1, SPIN1, SPINT2, SPOP, SPOUT1, SPPL2B, SRBD1, SRD5A3, SREBF1, SRFBP1, SRPRB, SRR, SRRM1, SSBP3, SSH2, SSH3, ST6GAL1, STAM, STAM2, STARD7, STARD9, STAT4, STIL, STK24, STK25, STK36, STRADB, STRN3, STUB1, STX18, STX3, STX6, STXBP3, STXBP5, SUFU, SUGP1, SULF2, SUOX, SUPT20HL1, SUPT5H, SUPT7L, SURF6, SUSD1, SYNE1, SYNJ2, SYT17, TADA1, TADA3, TAF1, TAF8, TAMM41, TANC2, TANGO6, TAOK2, TAOK3, TARS2, TAS2R20, TBC1D10B, TBC1D17, TBC1D2, TBC1D24, TBC1D9B, TBL3, TBX21, TCF12, TCF3, TCFL5, TCHP, TCOF1, TDP1, TDRD1, TENT2, TEP1, TERF2, TFAM, TFB2M, TFDP1, TFEB, TG, TGFBI, TGFBR2, TGFBRAP1, THAP11, THBS4, THEM6, THOC1, THOC5, THPO, THYN1, TIA1, TIMELESS, TIMM21, TIMM44, TIRAP, TLE4, TLL2, TLN2, TLR1, TM7SF3, TMA7, TMCC1, TMEM130, TMEM131L, TMEM135, TMEM164, TMEM201, TMEM214, TMEM232, TMEM273, TMEM63A, TMEM69, TMEM87A, TMIGD3, TMLHE, TMUB2, TNFAIP2, TNFRSF11A, TNFRSF18, TNFRSF1A, TNFSF15, TNIP2, TNPO3, TNRC18, TNRC6B, TNRC6C, TNS3, TOB1, TOGARAM1, TOM1L1, TOMM40L, TOP1MT, TOPBP1, TOR1A, TOR1AIP1, TOR3A, TOX4, TP53I11, TP53I13, TP53RK, TPCN1, TPD52, TPM1, TPR, TPRG1, TPRG1L, TRAF1, TRAF7, TRAIP, TRAM1, TRAPPC12, TRAPPC14, TRAPPC2, TRERF1, TRIM33, TRIO, TRIP11, TRMT1L, TRMT44, TRPA1, TRPM4, TRRAP, TSC1, TSC2, TSC22D1, TSEN2, TSLIG3A, TSNARE1, TSPAN31, TSPYL1, TSPYL4, TSR1, TTC17, TTC21B, TTC28, TTC39C, TTC7A, TTF1, TTI1, TTLL4, TTLL5, TTN, TUBG1, TUBGCP2, TUBGCP4, TULP4, TUT4, TXNDC17, TYW1, U2AF1, UAP1L1, UBA2, UBAC1, UBAC2, UBALD1, UBB, UBE2D4, UBE2H, UBE4A, UBE4B, UBL4A, UBL7, UBQLN4, UBR2, UBR5, UBXN6, UBXN7, UCK1, UFD1, UFL1, ULK2, UNC119, UNC119B, UNC13D, UPF2, UROD, USE1, USP20, USP21, USP22, USP31, USP36, USP37, USP38, USP4, USP47, USP48, USP8, UTP15, UTP6, UTRN, UVRAG, VAMP3, VARS1, VARS2, VAV3, VCAN, VIPAS39, VMA12, VPS11, VPS13A, VPS13D, VPS26B, VPS33B, VPS37C, VPS45, VPS53, VPS72, VPS8, VWDE, WARS1, WDFY3, WDFY4, WDHD1, WDR3, WDR36, WDR37, WDR44, WDR46, WDR72, WDR77, WDR81, WDR91, WDTC1, WIPI2, WIZ, WRAP53, WRNIP1, WWC2, XAB2, XPA, XPNPEP2, XPO1, XPO5, XPR1, XRCC1, XRCC3, XRN2, XYLB, XYLT2, YIPF2, YLPM1, ZAN, ZBTB20, ZBTB4, ZBTB44, ZC3H6, ZC3H7A, ZCCHC2, ZCCHC4, ZDHHC4, ZDHHC5, ZEB2, ZFAND2B, ZFAND3, ZFHX3, ZFTRAF1, ZFYVE1, ZFYVE27, ZGPAT, ZHX3, ZIK1, ZMYM3, ZMYM6, ZNF106, ZNF197, ZNF202, ZNF217, ZNF236, ZNF266, ZNF277, ZNF280C, ZNF282, ZNF292, ZNF302, ZNF318, ZNF341, ZNF385A, ZNF426, ZNF440, ZNF473, ZNF510, ZNF561, ZNF574, ZNF592, ZNF614, ZNF621, ZNF624, ZNF652, ZNF704, ZNF707, ZNF710, ZNF761, ZNF764, ZNF808, ZSWIM1, ZSWIM8, ZW10, ZXDC, ZYG11B, ZYX, ZZZ3

Column: pone.0061975.s008.xlsx-ASE_T1-symbol
Caption: lists of genes that undergo AS comprised 13–19% of the expressed transcripts (Table 1, **Table S7**)  Alternative Splicing Events. (XLSX)  Click here for additional data file
Genes (1698): A2M, AAMP, AARS1, AARS2, AATF, ABCA8, ABCC10, ABCD3, ABCF2, ABHD10, ABHD15, ABHD18, ABHD4, ABHD6, ABI2, ABL2, ABLIM1, ABR, ACAA2, ACADVL, ACBD5, ACCS, ACIN1, ACOT11, ACOT8, ACSM3, ACSS1, ACSS2, ACTR1A, ACTR3B, ACVR2A, ADAM15, ADAT1, ADCK2, ADCY4, ADK, ADORA2A, ADORA3, AFG3L2, AFTPH, AGAP2, AGFG2, AGGF1, AGL, AGO4, AGPAT2, AGRN, AHCTF1, AIFM2, AIP, AKAP1, AKAP11, AKAP13, AKAP5, AKAP8, AKAP9, AKNA, ALCAM, ALG12, AMBRA1, ANAPC13, ANKRD13C, ANKRD17, ANKRD44, ANKRD50, ANKRD52, ANKS1A, ANKS3, ANO10, AOPEP, AP1S2, AP2A2, AP4E1, APAF1, APBB3, APP, APPBP2, ARFGAP1, ARFGEF1, ARHGAP19, ARHGAP26, ARHGEF1, ARHGEF11, ARHGEF17, ARHGEF18, ARHGEF3, ARHGEF6, ARHGEF7, ARID1A, ARID1B, ARID4A, ARL6IP5, ARL6IP6, ARMC9, ARMH3, ARNT, ASB3, ASB8, ASCC1, ASCC2, ASCL2, ASH2L, ASNS, ASPH, ASXL1, ASXL2, ATAD2, ATE1, ATG101, ATG16L1, ATG16L2, ATG2B, ATG4C, ATG4D, ATG9A, ATOX1, ATP10D, ATP13A1, ATP2B4, ATP6V0A1, ATP6V1B2, ATP6V1C1, ATP7A, ATP8A1, ATP8B2, ATRX, ATXN2, ATXN2L, ATXN3, ATXN7L3, AUH, AVL9, B2M, BAALC, BAG6, BAMBI, BAP1, BARD1, BAX, BAZ1B, BAZ2B, BCAS3, BCCIP, BCL11A, BCL2L11, BCL2L13, BCL7A, BCL7C, BCORL1, BET1L, BICRAL, BIN1, BLK, BLOC1S3, BLTP1, BLTP2, BLZF1, BMI1, BMP2K, BNIP3L, BOC, BOD1, BRAT1, BRCA1, BRD3, BRF1, BRMS1, BRPF1, BRWD1, BRWD3, BTBD3, BTBD9, BTK, BUB1, C10orf88, C11orf24, C1orf115, C1orf174, C2CD5, C2orf68, C8orf33, C9orf78, CABIN1, CACNA1D, CACYBP, CAD, CADM1, CALHM2, CALM2, CAMK1, CAMK1G, CAMK2D, CAMK2G, CAMSAP1, CAMSAP2, CAMTA1, CAMTA2, CAPG, CAPN1, CAPN7, CARD8, CARM1, CARMIL1, CASC3, CASD1, CASK, CASP2, CASP5, CASP8AP2, CASP9, CASS4, CAT, CBFA2T2, CBL, CBLL1, CBX6, CCAR1, CCAR2, CCDC112, CCDC152, CCDC25, CCDC91, CCDC97, CCL3, CCNA2, CCNDBP1, CCNE1, CCNF, CCNG1, CCS, CCT7, CD200R1, CD2BP2, CD33, CDAN1, CDC123, CDC16, CDC40, CDC42BPA, CDC42SE2, CDC45, CDH16, CDIPT, CDK12, CDK13, CDK19, CDK5RAP1, CDK5RAP2, CDK8, CDKL5, CDKN2AIP, CDKN2B, CEBPA, CEBPG, CEMIP2, CENATAC, CENPB, CENPC, CENPO, CENPQ, CENPU, CEP152, CEP192, CEP250, CEP290, CEP68, CEP85, CEP85L, CERK, CES2, CES4A, CFAP46, CFAP54, CFAP97, CFB, CHAF1A, CHAF1B, CHD7, CHD8, CHD9, CHID1, CHMP2A, CHRND, CIAPIN1, CIITA, CILK1, CIPC, CIT, CKAP5, CLASP1, CLASRP, CLCN3, CLCN6, CLEC10A, CLEC16A, CLEC1A, CLEC7A, CLN5, CLN6, CLPTM1, CLPTM1L, CLPX, CMTM1, CMTM4, CNOT2, CNOT6, CNOT6L, CNOT8, CNTRL, COG1, COG2, COG3, COG7, COL21A1, COL4A5, COLEC12, COMMD2, COPA, COPG2, COPZ1, COQ2, COQ5, COQ6, COQ9, COX10, CPAP, CPLANE1, CPSF2, CPSF4, CRCP, CREB5, CRELD2, CRIPT, CRLS1, CRYAB, CSNK1G2, CST3, CSTF1, CTBP1, CTBP2, CTC1, CTCF, CTDSP1, CTDSPL, CTIF, CTNNA1, CTNNBL1, CTNND1, CTR9, CTSB, CTSF, CTSH, CTSO, CUL4B, CUX1, CXCL11, CXCL3, CXXC1, CYB5R1, CYBC1, CYREN, CZIB, DARS2, DBNL, DCAF12, DCAF15, DCAF4, DCAF5, DCAF6, DCK, DCTN1, DDB2, DDIAS, DDX20, DDX27, DDX42, DDX51, DDX54, DEDD2, DEF8, DENND1C, DEPDC5, DFFA, DGCR8, DGKA, DGKZ, DGLUCY, DHTKD1, DHX16, DHX33, DHX37, DHX58, DHX8, DIAPH1, DIP2A, DISC1, DISP1, DLAT, DLG4, DMAC2, DMBT1, DMD, DNAAF1, DNAAF3, DNAH11, DNAH17, DNAJA3, DNAJC13, DNAJC21, DNMT1, DNMT3A, DOCK1, DOCK10, DOCK8, DOK2, DOK3, DPH1, DPRX, DR1, DRAM1, DRG1, DROSHA, DSC2, DUS2, DUSP7, DVL3, DYRK4, DYSF, DZIP1L, EAPP, EBAG9, EDC4, EDEM2, EEFSEC, EEIG1, EFNB1, EFTUD2, EGLN3, EIF2AK2, EIF2B4, EIF2D, EIF3B, EIF3G, EIF4A1, EIF4G1, EIF5B, ELAC2, ELMO2, ELP2, EML3, EMSY, ENKD1, ENOX2, ENTPD1, ENTREP3, EOGT, EP400, EPAS1, EPB41L1, EPS15L1, ERAL1, ERCC2, ERCC4, ERGIC2, ERGIC3, ERI3, ERLEC1, ERMARD, ESCO1, ESF1, EVI5, EXO5, EXOC6, EXT1, F11R, FAHD1, FAM107A, FAM114A2, FAM120B, FAM149B1, FAM193A, FAM222B, FAM24A, FAM76A, FAM91A1, FAN1, FANCA, FANCF, FARSA, FBF1, FBH1, FBRS, FBXL14, FBXL17, FBXL18, FBXL19, FBXL20, FBXO17, FBXO25, FBXO3, FBXO45, FBXW8, FCER1G, FCER2, FCHO1, FCHO2, FCHSD1, FDFT1, FDX2, FFAR4, FGD3, FGD5, FGD6, FGFR1, FHIP1B, FHIP2B, FHL1, FHOD1, FIP1L1, FKBP15, FLI1, FLNB, FLT1, FLYWCH1, FMNL1, FN1, FNBP1L, FNDC1, FNDC3A, FOCAD, FOXJ2, FOXK1, FOXQ1, FOXRED1, FRMD4A, FRMD4B, FST, FTSJ1, FTSJ3, FURIN, FYB1, FYCO1, G3BP2, GABPA, GALC, GAN, GANC, GART, GATAD2A, GATAD2B, GBA2, GCC2, GCN1, GCSAM, GFM2, GGA1, GGNBP2, GID4, GIGYF1, GIGYF2, GIMAP6, GIT2, GLG1, GMCL1, GMPR2, GMPS, GNA13, GNAI2, GNAQ, GNAS, GNE, GOLGA1, GOLGA2, GOLGA3, GOLGA8B, GOLGA8G, GOLGB1, GON4L, GOT1, GPAA1, GPALPP1, GPKOW, GPR137, GPR155, GPR88, GRAMD1A, GRB10, GRK2, GRK6, GSE1, GSN, GSR, GSTK1, GSTP1, GTF2F1, GTF2I, GTF3C2, GTPBP10, GUCD1, GXYLT1, H2AZ2, HACL2, HADH, HADHB, HAUS1, HAUS6, HCFC2, HCLS1, HDAC2, HDAC5, HDHD5, HEATR5A, HEATR6, HECTD1, HECTD4, HELZ, HERC1, HERC2, HERC3, HERC5, HERC6, HGSNAT, HIP1R, HK1, HMBOX1, HMGXB3, HPS1, HSD17B12, HSD3B7, HSPA14, HSPA8, HSPBAP1, HYCC1, HYOU1, IARS1, IARS2, ICE2, ICOSLG, IER5L, IFFO1, IFNGR1, IFNL1, IFT172, IFT56, IGF2R, IGSF9B, IK, IKBKG, IKZF1, IL12A, IL16, IL17RA, IL18BP, IL1RN, IL2RA, IL4I1, ILF2, ILF3, IMPACT, IMPDH2, ING4, INKA2, INO80E, INPP1, INPP4A, INPP5A, INPP5B, INPP5D, INTS10, INTS13, INTS3, INTS4, INTS9, IP6K2, IPCEF1, IPO13, IPO5, IPO8, IPO9, IQSEC1, IQSEC2, IRF2BP2, IRF3, IRF8, IRGQ, ISY1, ITCH, ITGA3, ITGB3BP, ITPR1, ITPR2, ITPRIPL1, ITSN1, IVD, JADE1, JCAD, JMJD6, JRK, KANK1, KANK2, KANSL1, KCNK13, KCNK6, KCTD2, KCTD3, KCTD5, KCTD6, KCTD7, KDM2B, KDM3A, KDM3B, KDM4A, KDM4B, KDM5A, KDM5D, KHSRP, KIAA0753, KIAA1217, KIF13A, KIF13B, KIF16B, KIF1A, KIF22, KLF13, KLHL18, KLHL20, KLHL24, KLHL26, KLHL7, KLHL9, KMO, KNTC1, KPNA3, KPNA4, KRTCAP2, L3HYPDH, L3MBTL2, LAMA3, LAMB1, LARP1, LARS1, LBR, LCMT2, LCP2, LDAH, LDHD, LDLRAP1, LETM1, LETMD1, LGR4, LIG1, LIMA1, LIMD2, LIMK1, LIN37, LNPK, LPIN1, LRCH3, LRRC8A, LRRC8C, LRRK1, LRRK2, LSM14B, LTA, LTBR, LZIC, MACROH2A1, MADD, MAGED1, MAN1B1, MANEA, MAOB, MAP2K4, MAP2K6, MAP3K5, MAPDA, MAPK14, MAPRE2, MARCHF1, MARCHF2, MARF1, MARK4, MAST2, MAST3, MAU2, MAVS, MBD1, MBD3, MBD5, MBIP, MBNL2, MBTPS1, MCM3, MCM3AP, MCM5, MCM9, MCPH1, MCUR1, MDH1, MDM4, MDN1, MECP2, MED11, MED24, MED27, MED29, MED31, MED4, MEN1, METTL25B, MEX3B, MGAM, MGAT4A, MID2, MIEF1, MIER1, MIER2, MIGA2, MIS18BP1, MITF, MKKS, MKNK1, MKRN1, MKRN2, MLLT1, MLX, MMS22L, MNT, MON1B, MOSPD2, MOV10, MPHOSPH10, MPV17L2, MPZL3, MRFAP1L1, MRI1, MROH1, MRPL10, MRPL2, MRPL28, MRPL3, MRPL38, MRPL42, MRPL43, MRPL45, MRPL58, MRPS11, MRPS14, MRPS27, MRS2, MRTO4, MSH3, MTA1, MTA2, MTCL2, MTFMT, MTFR2, MTHFD1L, MTMR10, MTMR14, MTMR4, MTO1, MTOR, MTRR, MUS81, MUTYH, MVD, MVK, MX1, MXD4, MXRA8, MYCL, MYL12A, MYO1A, MYO7B, N4BP2L1, NAA16, NAA35, NAA40, NAALADL2, NACC2, NAE1, NAGLU, NAGPA, NAP1L4, NAPB, NAXD, NBEAL1, NBR1, NCAPD2, NCAPD3, NCBP3, NCF4, NCKAP1, NCKAP1L, NCKAP5L, NCOA1, NCOA4, NCOA5, NCOA7, NDOR1, NDRG2, NDUFAF7, NDUFB8, NDUFS2, NDUFV1, NEK4, NELFB, NEMF, NEMP1, NEURL4, NF2, NFAT5, NFATC3, NFIC, NFX1, NFXL1, NHERF1, NIN, NINJ1, NISCH, NKAP, NKAPD1, NKTR, NLK, NLRC5, NLRP1, NLRX1, NMD3, NME7, NNT, NOA1, NOC2L, NOC4L, NOCT, NOL7, NOL8, NOP2, NOP9, NOSIP, NPAT, NPRL2, NPRL3, NR2C2, NSD3, NSF, NSL1, NSMCE4A, NT5C, NT5DC2, NT5DC4, NTPCR, NUDCD3, NUDT2, NUDT3, NUDT4, NUMA1, NUP205, NUP214, NUP85, NUP93, NUTM2B, NXT1, OAS3, OASL, OBI1, ODF2, OGFR, OGT, OPN3, OR2B11, OR2T34, ORC1, OSBPL11, OSGEP, OTUB1, OTULINL, P2RX6, P2RY6, PA2G4, PACS1, PAFAH1B1, PAFAH2, PAGR1, PAK1, PAM, PANK2, PARG, PARP14, PASK, PATL2, PAXIP1, PBX2, PCED1A, PCED1B, PCGF1, PCID2, PCNT, PCNX1, PCSK4, PCSK7, PDCD11, PDCD2L, PDCD4, PDCD7, PDE1B, PDE4A, PDE4D, PDE4DIP, PDHB, PDLIM2, PDPK1, PDS5A, PDS5B, PDXDC1, PDZD11, PEAK1, PES1, PEX1, PEX10, PEX14, PFKFB2, PGAM5, PGGT1B, PGM5, PGPEP1, PHACTR4, PHF12, PHF14, PHF20, PHF21A, PHF23, PHF3, PHGDH, PHKA2, PHTF1, PIAS2, PIAS3, PIK3CG, PIK3R2, PIP4K2B, PIP4K2C, PKD1, PKD2, PLAT, PLB1, PLCB2, PLCB3, PLD2, PLEKHA2, PLEKHA5, PLEKHM1, PLOD1, PLPBP, PLPP1, PLSCR3, PLXND1, PMPCA, PMPCB, PMS1, PMS2, PMVK, POGK, POLA1, POLD1, POLD2, POLE, POLE3, POLH, POLK, POLR1A, POLR1D, POLR2A, POLR2D, POLR2F, POLR3A, POLR3E, POLR3GL, POLR3H, POLRMT, POM121, POP4, PPA2, PPARGC1B, PPFIA1, PPFIBP1, PPHLN1, PPIP5K2, PPM1A, PPM1G, PPM1M, PPP1CC, PPP1R21, PPP1R3B, PPP1R9B, PPP2R1B, PPP2R5B, PPP2R5D, PPP2R5E, PPP3CB, PPP4R3A, PRAM1, PRDM4, PRDM8, PRIMPOL, PRKAR1A, PRKDC, PRKRA, PRMT5, PRMT7, PRMT9, PROSER1, PRPF19, PRPSAP1, PRR14L, PRRC1, PRSS23, PSD4, PSIP1, PSMG4, PSTPIP1, PTGFRN, PTPA, PTPN18, PTPN23, PTPN4, PTPN6, PTPN9, PTPRA, PTPRE, PTPRO, PWP2, PXK, PXN, PYGB, QKI, QSER1, QSOX1, QTRT2, RAB22A, RAB23, RAB34, RAB3GAP2, RAB42, RAB6C, RABEP1, RABGAP1L, RACGAP1, RAD50, RALGAPA1, RALGPS2, RANBP3, RANBP3L, RAP1GAP, RAP2C, RAPH1, RASA2, RASSF1, RB1, RBL1, RBM12B, RBM26, RBM6, RBMX, RBPJ, RC3H2, RCBTB1, RCC1L, RCHY1, RDH13, RELL2, RELT, REPIN1, REPS1, RERE, RETREG3, REV1, RFC3, RFT1, RFWD3, RFX7, RFXANK, RFXAP, RGL1, RGPD1, RGPD3, RGPD4, RGS14, RHBDD1, RHOBTB3, RIC1, RIC8A, RIC8B, RIF1, RIOX2, RIPOR1, RITA1, RMDN3, RMP64, RNASEL, RNF121, RNF123, RNF187, RNF216, RNF220, RNF38, RNF6, RNPEPL1, RORB, RPA1, RPAP3, RPL27A, RPRD2, RPS11, RPS19BP1, RPUSD3, RREB1, RRM2, RRP1B, RRP9, RSF1, RSPH3, RSPRY1, RTCA, RTF1, RTKN, RTTN, RUFY3, RUNX1, S100PBP, S1PR2, SAE1, SAMM50, SAP130, SART3, SBF1, SBNO1, SCAF11, SCARF1, SCLT1, SCN3A, SCN9A, SCO1, SCRIB, SCYL1, SEC16A, SEC22A, SEC23B, SEMA6B, SENP3, SEPHS1, SEPTIN4, SEPTIN7, SEPTIN9, SERPINH1, SETD2, SETD7, SETDB1, SF3A3, SF3B3, SFMBT2, SFXN3, SGPP1, SGSH, SGSM2, SGSM3, SGTA, SH2B2, SH2B3, SH3BP2, SH3GL1, SH3TC1, SHARPIN, SHISA5, SHMT2, SHPK, SHTN1, SIDT2, SIKE1, SIL1, SIN3A, SIPA1, SIRPB2, SKI, SKIC2, SLAMF1, SLAMF9, SLC10A7, SLC12A4, SLC1A5, SLC20A2, SLC22A15, SLC25A10, SLC25A12, SLC25A17, SLC25A29, SLC25A30, SLC25A36, SLC25A38, SLC25A43, SLC25A48, SLC26A6, SLC27A3, SLC29A3, SLC2A1, SLC30A4, SLC35A1, SLC35C1, SLC35D1, SLC35D2, SLC35H1, SLC37A4, SLC38A12, SLC38A9, SLC39A13, SLC41A3, SLC49A4, SLC4A11, SLC4A2, SLC7A6, SLC7A6OS, SLC7A7, SLC8A1, SLC8B1, SLC9A1, SLU7, SMAD2, SMAD3, SMARCA2, SMARCA4, SMARCAD1, SMARCC2, SMC2, SMC6, SMCHD1, SMIM7, SMPD2, SMS, SMUG1, SMYD4, SNAP23, SNAPC3, SND1, SNPH, SNUPN, SNX13, SNX2, SNX29, SNX30, SNX4, SON, SORBS1, SOS2, SOX4, SP4, SPAST, SPATA13, SPECC1, SPIN1, SPINT2, SPOP, SPOUT1, SRBD1, SRD5A3, SREBF1, SRFBP1, SRPRB, SRR, SRRM1, SSBP3, SSH2, SSH3, ST6GAL1, STAM, STAM2, STARD7, STARD9, STAT4, STIL, STK24, STK25, STK36, STRADA, STRADB, STRN3, STUB1, STX18, STX3, STX6, STXBP3, STXBP5, SUFU, SUGP1, SULF2, SUOX, SUPT5H, SUPT7L, SURF6, SUSD1, SYNE1, SYNJ2, SYNRG, SYT17, TADA1, TADA3, TAF1, TAF15, TAF8, TAMM41, TANC2, TANGO6, TAOK2, TAOK3, TARS2, TAS2R20, TBC1D10B, TBC1D17, TBC1D2, TBC1D24, TBC1D9B, TBL3, TBX21, TCF12, TCF3, TCFL5, TCHP, TCOF1, TDP1, TDRD1, TENT2, TEP1, TERF2, TFAM, TFB2M, TFDP1, TFEB, TG, TGFBI, TGFBR2, TGFBRAP1, THAP11, THBS4, THEM6, THOC1, THOC5, THPO, THYN1, TIA1, TIMELESS, TIMM21, TIMM44, TIRAP, TLE4, TLL2, TLN2, TLR1, TM7SF3, TMA7, TMCC1, TMEM130, TMEM131L, TMEM135, TMEM164, TMEM201, TMEM214, TMEM232, TMEM273, TMEM63A, TMEM69, TMEM87A, TMLHE, TMUB2, TNFAIP2, TNFRSF11A, TNFRSF18, TNFRSF1A, TNFSF15, TNIP2, TNPO3, TNRC18, TNRC6B, TNRC6C, TNS3, TOB1, TOGARAM1, TOM1L1, TOMM40L, TOP1MT, TOPBP1, TOR1A, TOR1AIP1, TOR3A, TOX4, TP53I11, TP53I13, TP53RK, TPCN1, TPD52, TPM1, TPR, TPRG1, TPRG1L, TRAF1, TRAF7, TRAIP, TRAM1, TRAPPC12, TRAPPC14, TRAPPC2, TRERF1, TRIM33, TRIO, TRIP11, TRMT1L, TRMT44, TRPA1, TRPM4, TRRAP, TSC1, TSC2, TSC22D1, TSEN2, TSLIG3A, TSNARE1, TSPAN31, TSPYL1, TSPYL4, TSR1, TTC17, TTC21B, TTC28, TTC39C, TTC7A, TTF1, TTI1, TTLL4, TTLL5, TTN, TUBG1, TUBGCP2, TUBGCP4, TULP4, TUT4, TXNDC17, TYW1, U2AF1, UAP1L1, UBA2, UBAC1, UBAC2, UBALD1, UBB, UBE2D4, UBE2H, UBE4A, UBE4B, UBL4A, UBL7, UBQLN4, UBR2, UBR5, UBXN6, UBXN7, UCK1, UFD1, UFL1, ULK2, UNC119, UNC119B, UNC13D, UPF2, UROD, USE1, USP20, USP21, USP22, USP31, USP36, USP37, USP38, USP4, USP47, USP48, USP8, UTP15, UTP6, UTRN, UVRAG, VAMP3, VARS1, VARS2, VAV3, VCAN, VIPAS39, VMA12, VPS11, VPS13A, VPS13D, VPS26B, VPS33B, VPS37C, VPS45, VPS53, VPS72, VPS8, VWDE, WARS1, WDFY3, WDFY4, WDHD1, WDR3, WDR36, WDR37, WDR44, WDR46, WDR72, WDR77, WDR81, WDR91, WDTC1, WIPI2, WIZ, WRAP53, WRNIP1, WWC2, XAB2, XPA, XPNPEP2, XPO1, XPO5, XPR1, XRCC1, XRCC3, XRN2, XYLB, XYLT2, YIPF2, YLPM1, ZAN, ZBTB20, ZBTB4, ZBTB44, ZC3H6, ZC3H7A, ZCCHC2, ZCCHC4, ZDHHC4, ZDHHC5, ZEB2, ZFAND2B, ZFAND3, ZFHX3, ZFTRAF1, ZFYVE1, ZFYVE27, ZGPAT, ZHX3, ZIK1, ZMYM3, ZMYM6, ZNF106, ZNF197, ZNF202, ZNF217, ZNF236, ZNF266, ZNF277, ZNF280C, ZNF282, ZNF292, ZNF302, ZNF318, ZNF341, ZNF385A, ZNF426, ZNF440, ZNF473, ZNF510, ZNF561, ZNF574, ZNF592, ZNF614, ZNF621, ZNF624, ZNF652, ZNF704, ZNF707, ZNF710, ZNF761, ZNF764, ZNF808, ZSWIM1, ZSWIM8, ZW10, ZXDC, ZYG11B, ZYX, ZZZ3
